Paper: PMC11233398
Source: Rummagene, which extracts columns of genes from supplementary tables. Genes are given as human symbols even where the study used another organism, and not in the table's order.

Column: 415_2024_12338_MOESM1_ESM.docx-2-Gene
Genes (5): MAPT C9orf72 TREM2 FUS GRN
